Paper: PMC10528072 (part 2 of 2)
Source: Rummagene, which extracts columns of genes from supplementary tables. Genes are given as human symbols even where the study used another organism, and not in the table's order.

Column: NIHMS1928302-supplement-5.xlsx-Pulmonary_Neuroendocrine_Genes-JPH4
Caption: gene expression analyses by RNA-seq (DESeq2), whereas MYC-target genes were simultaneously suppressed (Figure S2; **Table S4**)
Genes (508): BEX3, DYNC2I2, FASTKD4, JUN, JUNB, KBTBD3, KBTBD7, KCNAB3, KCNB1, KCNB2, KCNC1, KCNH2, KCNH8, KCNK5, KCTD15, KCTD17, KCTD9, KIF12, KIF16B, KIF20A, KIF3A, KIFC1, KIN, KLC2, KLF16, KLHDC8B, KLHL8, KTN1, LAPTM4A, LDHA, LFNG, LGALS3BP, LHX1, LMAN2, LMLN, LNPEP, LPL, LRP11, LRRC40, LRSAM1, LSM2, LUC7L, LYPD1, MADD, MAF1, MAGED2, MAGEH1, MAML3, MAN1B1, MAP1A, MAP1B, MAP2, MAP3K12, MAP4K2, MAP6, MAP9, MAPK4, MAPK8IP1, MAPK8IP2, MAPRE3, MAST3, MAT2B, MBNL3, MCM4, MCM5, MCM6, MCTP2, MEX3A, MFNG, MGLL, MICAL2, MICALL1, MICU3, MIS12, MMAA, MMP14, MRPL12, MRPL17, MRPL18, MRPL36, MRPL49, MRPL50, MRPL57, MRPS12, MRPS28, MRPS30, MSH4, MTCL2, MTHFD1, MTHFD1L, MTMR7, MUS81, MUTYH, MXI1, MYCL, MYEF2, MYO1G, MYT1, N4BP2L1, NACA, NANOS1, NAP1L5, NAPEPLD, NARS2, NAV1, NBEA, NCALD, NCKAP5L, NDOR1, NDUFA13, NDUFS1, NDUFS6, NEFM, NEK8, NEO1, NEUROD1, NEUROD2, NFASC, NFE2L1, NFKBIL1, NFYC, NHLH1, NKX2-2, NMD3, NME1, NOLC1, NOTCH1, NOVA2, NPDC1, NPM1, NPTX1, NPTX2, NR4A2, NRXN2, NUAK2, NUCLEOLIN, NUDT11, NUMBL, NUP210, NUP50, NUP93, NUTF2, NVL, OGFOD3, OGT, OLFM1, ONECUT2, OSGEP, P4HTM, PACC1, PAICS, PAK3, PAM, PASK, PAX6, PBX1, PCBP1, PCLO, PCMTD2, PCP4, PCSK1, PCSK1N, PCSK2, PDCL, PDE1C, PDK4, PDZRN3, PECR, PEX5L, PFN1, PGBD5, PGC, PIANP, PID1, PIGW, PIK3C2G, PIK3R3, PITPNC1, PKDCC, PKIB, PLA2G6, PLCH2, PLCXD3, PLEK2, PLEKHJ1, PLGRKT, PLK4, PLOD3, PLXNB1, PLXNC1, PMF1, PNMA1, PNMA2, PNN, PNPLA2, POGLUT2, POLH, POLR3B, POMT1, POP7, POU3F2, PPAN, PPCS, PPID, PPM1L, PPP1R15B, PPP1R26, PPP1R7, PRAF2, PRAP1, PRDX1, PRKAB1, PRKACB, PRKDC, PRKX, PRNP, PRPF19, PRPF38B, PRPS1, PRRG2, PRUNE2, PSAT1, PSME3, PSMG1, PTBP1, PTK2B, PTPA, PTPRG, PTPRH, PTPRN, PTPRN2, PTPRS, PTPRU, PXK, PYCR2, QDPR, QPCT, QTRT2, RAB11FIP2, RAB25, RAB34, RAB3B, RAB3C, RAB6B, RAD1, RAD50, RAF1, RAI2, RANBP1, RANBP2, RAP1GAP2, RAP2A, RASAL1, RASD1, RBFOX2, RBFOX3, RBKS, RBP4, RCC1, RCC1L, RCOR2, RCOR3, RDH10, RET, REV3L, RFX2, RGL3, RGS11, RGS14, RGS17, RGS4, RGS7, RHOB, RIC3, RIMBP2, RIMS2, RLBP1, RNF4, RNF41, RNMT, ROGDI, RPH3AL, RPL14, RPL18, RPL23, RPL23A, RPL28, RPL3, RPL32, RPL35A, RPL37, RPL7, RPL7A, RPLP1, RPLP2, RPRM, RPRML, RPS11, RPS12, RPS13, RPS14, RPS19, RPS24, RPS25, RPS27A, RPS27L, RPS3, RRM2, RRS1, RSPH1, RTL5, RTN1, RTN2, RUFY2, RUNDC3A, RUNX1T1, RWDD2A, RYBP, S100A1, S100A13, SAMD10, SARS2, SBK1, SCAMP4, SCAMP5, SCAPER, SCG2, SCG3, SCG5, SCGN, SCIN, SCN3A, SDCCAG8, SEC14L1, SEH1L, SEMA4C, SERPINI1, SESN2, SETBP1, SEZ6L2, SF3A1, SF3A2, SF3B3, SGO2, SGSM1, SHISA2, SLBP, SLC16A1, SLC18A1, SLC22A17, SLC25A10, SLC25A4, SLC25A53, SLC26A4, SLC29A4, SLC2A5, SLC33A1, SLC35D3, SLC35G2, SLC3A2, SLC4A8, SLC5A5, SLC67A2, SLC6A9, SLC7A6, SLC8A1, SLC9A8, SMARCA1, SMARCAD1, SMO, SMPD1, SNAP25, SNPH, SNRPA, SNRPA1, SNRPE, SNX16, SNX5, SOBP, SOD1, SOS1, SP1, SPAG1, SPHK2, SPP1, SS18, SSBP2, SST, ST13, ST18, ST8SIA3, STAC, STC2, STK36, STMN1, STX12, STX1A, STXBP1, STXBP5, STXBP5L, SULF2, SUMF1, SUOX, SUPV3L1, SUZ12, SYP, SYT13, SYT14, SYT5, SYT7, TACC3, TAF12, TAF15, TARBP2, TBC1D16, TBC1D17, TCEA1, TCEAL1, TCEAL5, TCP1, TCP11L2, TEAD2, TEKT2, TENM4, TGFBR3, THOC5, THRAP3, TIAL1, TIMM9, TM4SF4, TM9SF4, TMA16, TMCC1, TMED8, TMEFF1, TMEM108, TMEM125, TMEM158, TMEM25, TNFAIP1, TNFRSF11A, TNFRSF11B, TNFRSF21, TNKS, TNPO3, TOE1, TOMM20, TOPORS, TOX3, TPH1, TRAPPC4, TRAPPC6B, TRIL, TRIM3, TRIM35, TRIM8, TRIP13, TRNT1, TSHZ1, TSPAN1, TSPAN9, TSPYL4, TSSC4, TTLL7, TUBA1A, TUBA3C, TUBB2B, TUBB3, UBE2I, UBE2O, UBQLN4, UCN3, UNC13A, UNC79, UNC80, UNG, UPP1, USP18, USP20, VCAN, VEZT, VGF, VIM, VMAC, VOPP1, VPS16, VPS37D, VWA5B2, WDR7, WEE1, WFIKKN2, WNK2, XPO5, XRN2, YAP1, YPEL1, YPEL3, ZBTB37, ZCCHC7, ZDHHC14, ZDHHC16, ZFHX2, ZFP36L2, ZGPAT, ZMYM2, ZMYND12, ZNHIT1, ZNHIT2

Column: NIHMS1928302-supplement-5.xlsx-NE_Genes_UpReg_by_Dec_in_DESeq2-GeneName
Caption: gene expression analyses by RNA-seq (DESeq2), whereas MYC-target genes were simultaneously suppressed (Figure S2; **Table S4**)
Genes (124): ACSL6, ADCY7, AIPL1, ANGPTL2, ANKRD35, APOL4, ASAP3, ATP6V0A4, AURKC, AVP, AZGP1, B3GNT8, BDKRB1, BEX5, BHMT, C1QTNF4, C1orf87, C2CD4B, CALML3, CALY, CD5, CEACAM5, CEL, CERKL, CHRNA1, CIROZ, CLDN14, CLIC6, COL8A2, CPA2, CXCL14, DBX1, DDAH2, DRD2, ELMO1, ELN, FABP7, FAM111A, FBLN1, FBXL7, FERMT2, FNDC5, FOXG1, GDF15, GHRH, GPRASP1, GRP, GUCA1A, HES1, HOXA9, HPCA, HR, HSPA2, IFFO1, ISLR2, ITGA7, KIRREL2, KLHDC8A, KLHDC8B, KLK1, KRABD1, KREMEN1, LCN15, LGALS7B, LGR6, MAB21L1, MAF, MAP1LC3A, MCC, MGST1, MUC20, NEUROD1, NMUR2, NNAT, NPC1L1, NPPA, NPY, OTX2, P2RX1, PAGE4, PCDH8, PCDHA11, PIWIL2, POF1B, PROM1, PSTPIP1, PTH2R, PTPRH, RAPSN, RASD1, RBP4, RD3, RFX2, RTBDN, RXFP3, SBSPON, SCG5, SCGB3A1, SCIN, SHF, SIX6, SLC16A3, SLC1A7, SLC26A9, SLC5A10, SOX21, SP8, SST, ST6GALNAC2, STRA6, SYNGR4, SYT5, TCEAL2, TCEAL5, TCEAL6, TCEAL7, TGM3, TMEM31, TPH1, TRPV4, TSPAN1, WFDC2, WNT11, ZNF423

Column: NIHMS1928302-supplement-5.xlsx-NE_Genes_UpReg_by_Dec_in_DESeq2-ID
Caption: gene expression analyses by RNA-seq (DESeq2), whereas MYC-target genes were simultaneously suppressed (Figure S2; **Table S4**)
Genes (123): ACSL6, ADCY7, AIPL1, ANGPTL2, ANKRD35, APOL4, ASAP3, ATP6V0A4, AURKC, AVP, AZGP1, B3GNT8, BDKRB1, BEX5, BHMT, C1QTNF4, C1orf87, C2CD4B, CALML3, CALY, CD5, CEACAM5, CEL, CERKL, CHRNA1, CIROZ, CLDN14, CLIC6, COL8A2, CPA2, CXCL14, DBX1, DDAH2, DRD2, ELMO1, ELN, FABP7, FAM111A, FBLN1, FBXL7, FERMT2, FNDC5, FOXG1, GDF15, GHRH, GPRASP1, GRP, GUCA1A, HES1, HOXA9, HPCA, HR, HSPA2, IFFO1, ISLR2, ITGA7, KIRREL2, KLHDC8A, KLHDC8B, KLK1, KRABD1, KREMEN1, LCN15, LGALS7B, LGR6, MAB21L1, MAF, MAP1LC3A, MCC, MGST1, MUC20, NEUROD1, NMUR2, NNAT, NPC1L1, NPPA, NPY, OTX2, P2RX1, PAGE4, PCDH8, PCDHA11, PIWIL2, POF1B, PROM1, PSTPIP1, PTH2R, PTPRH, RAPSN, RASD1, RBP4, RD3, RFX2, RTBDN, RXFP3, SBSPON, SCG5, SCGB3A1, SCIN, SHF, SIX6, SLC16A3, SLC1A7, SLC26A9, SLC5A10, SOX21, SP8, SST, ST6GALNAC2, STRA6, SYNGR4, SYT5, TCEAL2, TCEAL5, TCEAL7, TGM3, TMEM31, TPH1, TRPV4, TSPAN1, WFDC2, WNT11, ZNF423

Column: NIHMS1928302-supplement-2.xlsx-PNEC-Unnamed_1
Caption: the neuroendocrine-lineage master transcription factor ASCL1 have been identified by chromatin immunoprecipitation sequencing (ChIP-seq) (**Table S1**)
Genes (961): AAAS, AASDHPPT, ABAT, ABCB8, ABCE1, ABLIM2, ABTB3, ACTL6B, ACVR2A, ADAMTSL2, ADCYAP1, ADH5, ADHFE1, ADPGK, ADSL, AGMO, AGPAT5, AGR3, AHI1, AKR1C3, AKT1S1, ALAD, ALCAM, AMACR, AMD1, AMH, AMPH, ANAPC10, ANK2, ANKRD10, ANKRD35, ANKRD37, ANKS1B, ANO4, ANO9, ANP32B, ANXA11, AOC3, AP3B2, APLP2, APOD, ARFRP1, ARHGAP24, ARHGEF38, ARHGEF7, ARL4A, ARMC8, ARMCX4, ARV1, ASCL1, ATAD1, ATAD2, ATAD3A, ATCAY, ATF4, ATF7, ATG4D, ATIC, ATP2A3, ATP4A, ATP6V1F, ATP8B1, ATP9B, AURKB, AZGP1, B3GNT5, B3GNT7, B3GNT8, BAALC, BAIAP3, BAMBI, BARX1, BBS1, BCAM, BCAT2, BCL2, BCLAF1, BEND5, BEST3, BIK, BIRC2, BIVM, BLM, BMAL1, BMP8B, BNIP3, BRD10, BRD8, BRI3BP, BRSK2, BSN, BTBD17, C12orf75, C1orf210, C2CD4A, C2CD4B, C2orf15, C3orf52, C4BPA, C9orf72, CA5A, CA8, CACNA1A, CACYBP, CADM1, CADPS, CADPS2, CALCA, CALCB, CALM1, CALY, CAMK1D, CAMK2D, CANT1, CANX, CASP6, CASP7, CBX3, CBX5, CCDC178, CCDC24, CCDC28B, CCND1, CCNI, CCR10, CCSER2, CCT3, CCT4, CCT7, CCT8, CD46, CDC50B, CDH1, CDH9, CDK4, CDK5R1, CDK5R2, CDKN2C, CDT1, CEACAM5, CEBPD, CEL, CELF3, CELF4, CEP112, CEP15, CEP192, CERS4, CETN3, CFL1, CFLAR, CGA, CHCHD1, CHD7, CHGA, CHMP4C, CIROZ, CISD3, CLDN18, CLDN3, CLDN5, CLDN7, CLGN, CLIC6, CLNS1A, CLPP, CNDP2, CNIH4, CNKSR3, CNOT4, CNOT6L, CNRIP1, CNTNAP2, COG4, COL22A1, COMMD8, COTL1, COX17, COX5A, COX8A, CPA2, CPD, CRACDL, CRAT, CRIP2, CRY1, CRYM, CSDE1, CSMD2, CSNK2A1, CSTF1, CTNNA2, CTSE, CXCR4, CXXC4, CYB561, CYB5A, CYB5R1, CYP51A1, DAPL1, DARS1, DBH, DBR1, DBT, DCLK1, DCX, DDB1, DDC, DDX17, DDX31, DDX5, DDX54, DEAF1, DERL2, DGKB, DHX9, DLK1, DLL3, DLL4, DLST, DMPK, DNAJB4, DNAJC1, DNAJC12, DNAJC6, DNAJC8, DNALI1, DNASE1L2, DNER, DNM2, DOK6, DPCD, DPH3, DPP6, DTL, DTNA, DTX1, DUSP26, DYNC2I2, EBNA1BP2, ECM1, EEF1A1, EEF1B2, EEF2, EFHD2, EFNA1, EIF2S2, EIF4A2, EIF5A, ELAVL3, ELAVL4, ELF1, ELK4, ELMO1, ENO3, ENTPD2, EPB41, EPCAM, EPOR, EPRS1, ERH, ERP44, ESPL1, ESPN, ETS2, EVA1A, EWSR1, EXOSC1, EXTL3, F11R, FAAH, FAAH2, FABP5, FABP6, FAM111A, FAM131A, FAM149A, FAM163B, FAM174A, FAM178B, FAM3B, FASTKD4, FBLN7, FBXW7, FCHSD2, FGD3, FGF14, FMN2, FN1, FNBP4, FOXA2, FOXC1, FOXG1, FRMPD2, FUBP1, FUT1, FXYD2, G3BP1, GABRB3, GAD2, GADD45G, GALNT3, GCA, GCH1, GDF9, GDI1, GFI1, GFRA3, GJB1, GLS2, GMFB, GMPS, GNAO1, GNAS, GNG2, GNPAT, GOLGA7B, GOLT1A, GPC3, GPR6, GRIK3, GRIN2C, GRIP1, GRM8, GRP, GSDMA, GTF2IRD2B, GTF3C4, GULP1, HCRT, HDAC5, HDLBP, HELLS, HES1, HMG20B, HMGA1, HMMR, HOOK1, HS3ST1, HSD17B12, HSPA14, HSPA5, HSPD1, HSPE1, IARS1, ICA1, ICAM2, ID2, IFRD1, IFT70A, IGFBP2, IGFBP5, IL10RB, IL17C, ILDR1, ILF3, IMP4, INCENP, INF2, INO80E, INPP4B, INPPL1, INSM1, IPMK, IPO7, ISL1, ISLR2, ITGB1, ITPR3, JAG2, JAKMIP2, JAM3, JMJD6, JUNB, KBTBD3, KCNA1, KCNC1, KCNH2, KCNH8, KCNK10, KCNK12, KCNK16, KCNK3, KCNK5, KCNK9, KCNMB2, KCTD9, KHK, KIF19, KIF20A, KIFC1, KIN, KISS1R, KLC1, KLF16, KLHL14, KLK11, KLK12, KRABD1, KRT18, KRT8, KSR2, LAMP3, LAPTM4A, LCA5, LDHA, LEF1, LFNG, LGALS8, LIFR, LIMCH1, LIPH, LMAN2, LMLN, LNPEP, LONP1, LRATD1, LRBA, LRFN3, LRIF1, LRIG1, LRP11, LRRC40, LRSAM1, LSM2, LSR, LUC7L, LYG2, LYPD1, LZTFL1, MAF, MAF1, MAGED4B, MAN1B1, MANEAL, MAP1LC3A, MAP3K12, MAP6, MAP7, MAPK10, MAPK13, MAPK4, MAPK8IP1, MAPRE2, MAPT, MARVELD2, MAT2B, MBD1, MBNL3, MCM4, MCM5, MCM6, MEST, MFSD2A, MGAT4C, MGST1, MGST2, MIEN1, MIS12, MLPH, MMAA, MMP14, MMP26, MOV10L1, MRAP2, MRPL12, MRPL17, MRPL18, MRPL34, MRPL36, MRPL49, MRPL50, MRPS12, MRPS28, MRPS30, MSH4, MTHFD1, MTHFD1L, MTMR7, MUC1, MUC20, MUS81, MUTYH, MYL5, MYO1D, MYO1G, MYO3A, MYO5B, MYT1, NACA, NALF1, NAPB, NAPSA, NARF, NARS2, NCALD, NDOR1, NDUFA13, NDUFS1, NDUFS6, NEBL, NEK8, NELL1, NFE2L1, NFKBIL1, NFYC, NHERF2, NHS, NKAIN2, NKX2-1, NMD3, NME1, NNT, NOL4, NOLC1, NPC1L1, NPM1, NPM2, NPNT, NPPA, NPTX1, NR0B1, NR0B2, NRSN1, NRTN, NRXN1, NRXN3, NTHL1, NUCB2, NUCLEOLIN, NUP50, NUTF2, NVL, OCIAD2, ODAD3, OPTN, OR51E2, OSBPL2, OSGEP, P4HA2, P4HB, P4HTM, PABIR1, PAGE4, PAH, PAICS, PARP6, PASK, PCBP1, PCDH17, PCP4, PCSK1, PCSK2, PEX39, PFKFB2, PFN1, PGAP1, PGAP4, PGBD2, PGBD5, PGC, PGS1, PHACTR3, PHTF1, PHYHIPL, PIAS3, PID1, PIERCE1, PIGQ, PIGW, PIK3R1, PIPOX, PKD1L3, PKIB, PLA2G6, PLD5, PLEKHA2, PLEKHB1, PLEKHG5, PLEKHJ1, PLK4, PLLP, PLOD2, PLOD3, PLP2, PLS1, PLXNB1, PMF1, PNN, PNPLA2, PODXL2, POF1B, POGLUT2, POLH, POLR3B, POLR3GL, PON1, PON3, POP7, PPARGC1A, PPCS, PPHLN1, PPID, PPP1R14B, PPP1R15B, PPP1R16A, PPP1R37, PPP1R7, PPP2R2B, PRADC1, PRKAB1, PRKDC, PRMT8, PROM1, PRPF19, PRPF38B, PRR15L, PRRG2, PRSS22, PRTFDC1, PRUNE2, PSAT1, PSME3, PTBP1, PTH2R, PTPRH, PTPRN, PTPRN2, QPCT, QSOX2, RAB11FIP1, RAB17, RAB19, RAB25, RAB34, RAB3B, RAB40B, RABL2A, RAC1, RAD1, RAD50, RAF1, RALYL, RANBP1, RANBP2, RANBP3, RASAL1, RASD1, RASSF6, RASSF7, RBKS, RBPJ, RCAN1, RCC1, RDH10, RET, RFX2, RGL3, RGS14, RGS17, RGS4, RGS7, RHOBTB3, RIC3, RIMKLA, RLBP1, RNF183, RNF4, RNF41, RNMT, ROBO1, RORA, RPH3AL, RPL14, RPL18, RPL23, RPL23A, RPL28, RPL3, RPL32, RPL35A, RPL37, RPL7, RPLP1, RPLP2, RPS11, RPS12, RPS13, RPS14, RPS19, RPS24, RPS25, RPS27A, RPS27L, RPS3, RPTOR, RRM2, RRS1, RSPH1, RSPH3, RSPH4A, RTBDN, RTN1, RTN2, RUFY2, RUFY3, RUNDC3A, RUNX1T1, S100A13, S100Z, SAMD10, SARS2, SCAMP4, SCG2, SCG3, SCG5, SCGB1A1, SCGB3A1, SCGB3A2, SCGN, SCIN, SCN2A, SCN3A, SCN9A, SCNN1A, SEC11C, SEC14L1, SEH1L, SELENBP1, SERGEF, SERPINA1, SERPINI1, SESN2, SESTD1, SETBP1, SEZ6, SEZ6L, SEZ6L2, SF3A1, SF3A2, SF3B3, SFTA2, SFTPA1, SFTPA2, SFTPB, SFTPC, SFTPD, SH2D3A, SHISA2, SHROOM3, SIGIRR, SIRT2, SKAP1, SKAP2, SLBP, SLC16A1, SLC16A3, SLC17A4, SLC25A10, SLC25A19, SLC25A25, SLC26A9, SLC2A12, SLC33A1, SLC35D3, SLC35G2, SLC36A4, SLC39A14, SLC3A2, SLC5A5, SLC6A17, SLC6A9, SLC7A11, SLC7A14, SLC7A4, SLC7A6, SLC8A3, SLC9A8, SMARCAD1, SMOC1, SMOC2, SMPD3, SMYD3, SNAP25, SNCAIP, SNRPA, SNRPA1, SNRPE, SNX16, SNX5, SOD1, SOS1, SOX1, SOX11, SOX13, SOX2, SP1, SPAG1, SPHK2, SPINT2, SPMIP6, SPOPL, SPPL2B, SPPL3, SPTB, SPTSSA, SRPK3, SRRM4, SS18, ST13, ST14, ST18, ST8SIA3, ST8SIA5, STARD10, STC2, STK32A, STK32C, STK36, STMN1, STMN2, STX12, STX19, STXBP5, STXBP6, SULT2B1, SUMF1, SUOX, SUPV3L1, SUZ12, SVOP, SYDE2, SYN1, SYNGR2, SYP, SYT1, SYT13, SYT14, SYT17, SYT4, SYT7, TAAR1, TACC3, TAF12, TAF15, TAGLN3, TAPBP, TARBP2, TBC1D17, TBC1D8, TCEA1, TCEAL2, TCERG1L, TCP1, TEC, TESK1, TFCP2L1, TFEB, TFF3, TGM3, THAP4, THRAP3, TIAL1, TIMM9, TLCD3B, TM9SF4, TMC4, TMEM125, TMEM150C, TMEM154, TMEM169, TMEM176A, TMEM178A, TMEM181, TMEM184A, TMEM198, TMEM205, TMEM255B, TMEM31, TMEM45B, TMEM61, TMEM80, TNFAIP1, TNFRSF11A, TNFRSF21, TNNT1, TNPO3, TOE1, TOMM20, TOPORS, TOX, TOX3, TPD52L1, TPH1, TPPP3, TPRN, TRAPPC4, TRAPPC6B, TRIM3, TRIM68, TRIM8, TRIM9, TRIP13, TRNT1, TRPM8, TSGA10, TSPAN1, TSPAN8, TSPEAR, TTC39A, TUSC3, UBALD2, UBB, UBE2I, UBE2S, UBQLN4, UCHL1, UHMK1, UNC13B, UNC79, UNG, USP20, VCF1, VGF, VIL1, VLDLR, VPS16, VPS4B, VWA5B2, VWC2L, WBP1L, WDR19, WDR45B, WEE1, WFDC2, WSB2, WSCD1, WWC1, XPO5, XRN2, ZBTB37, ZCCHC7, ZDHHC13, ZDHHC14, ZDHHC16, ZDHHC2, ZFP36L2, ZGPAT, ZMIZ2, ZMYND12, ZNF165, ZNF236, ZNF24, ZNF322, ZNF347, ZNF516, ZNF706, ZNHIT1, ZNHIT2, ZP1, ZSWIM8

Column: NIHMS1928302-supplement-2.xlsx-SCLC-Gene
Caption: the neuroendocrine-lineage master transcription factor ASCL1 have been identified by chromatin immunoprecipitation sequencing (ChIP-seq) (**Table S1**)
Genes (813): AAAS, ABAT, ABCB8, ABCE1, ABLIM2, ABTB3, ACTL6B, ACVR2A, ADAMTSL2, ADCYAP1, ADH5, ADHFE1, ADPGK, ADSL, AGPAT5, AHI1, AKT1S1, ALAD, ALCAM, AMACR, AMD1, AMH, ANAPC10, ANKRD10, ANKRD35, ANKRD37, ANKS1B, ANO9, ANP32B, ANXA11, AOC3, AP3B2, APLP2, ARFRP1, ARHGAP24, ARHGEF7, ARL4A, ARMC8, ARMCX4, ARV1, ASCL1, ATAD1, ATAD2, ATAD3A, ATF4, ATF7, ATG4D, ATIC, ATP2A3, ATP6V1F, ATP8B1, ATP9B, AURKB, B3GNT5, B3GNT7, B3GNT8, BAALC, BAIAP3, BAMBI, BARX1, BBS1, BCAM, BCAT2, BCL2, BCLAF1, BEND5, BEST3, BIRC2, BIVM, BLM, BMAL1, BMP8B, BNIP3, BRD10, BRD8, BRI3BP, BRSK2, BSN, BTBD17, C12orf75, C1orf210, C2CD4A, C2CD4B, C3orf52, C9orf72, CA5A, CA8, CACNA1A, CACYBP, CADM1, CADPS, CADPS2, CALCA, CALCB, CALM1, CALY, CAMK1D, CAMK2D, CANT1, CANX, CASP6, CASP7, CBX3, CBX5, CCDC178, CCDC24, CCDC28B, CCND1, CCNI, CCR10, CCSER2, CCT3, CCT4, CCT7, CD46, CDH1, CDK4, CDK5R1, CDK5R2, CDKN2C, CDT1, CEACAM5, CEBPD, CELF3, CELF4, CEP112, CEP15, CEP192, CERS4, CETN3, CFL1, CFLAR, CHCHD1, CHD7, CHMP4C, CIROZ, CISD3, CLDN18, CLDN3, CLDN5, CLDN7, CLGN, CLIC6, CLNS1A, CNDP2, CNKSR3, CNOT4, CNOT6L, CNTNAP2, COG4, COL22A1, COMMD8, COTL1, COX5A, COX8A, CPD, CRACDL, CRAT, CRIP2, CRY1, CSDE1, CSMD2, CSTF1, CTNNA2, CXCR4, CXXC4, CYB561, CYB5A, CYB5R1, CYP51A1, DAPL1, DARS1, DDB1, DDC, DDX17, DDX31, DDX5, DDX54, DEAF1, DERL2, DGKB, DHX9, DLK1, DLL3, DLL4, DLST, DMPK, DNAJB4, DNAJC1, DNAJC6, DNAJC8, DNALI1, DNASE1L2, DNER, DOK6, DPCD, DPH3, DPP6, DTL, DTNA, DTX1, DYNC2I2, EBNA1BP2, EEF1A1, EEF1B2, EEF2, EFHD2, EFNA1, EIF2S2, EIF4A2, EIF5A, ELAVL3, ELAVL4, ELMO1, ENO3, ENTPD2, EPB41, EPCAM, EPOR, EPRS1, ERH, ERP44, ESPL1, ESPN, ETS2, EVA1A, EWSR1, EXOSC1, EXTL3, F11R, FAAH, FABP5, FABP6, FAM111A, FAM131A, FAM149A, FAM178B, FAM3B, FBLN7, FBXW7, FCHSD2, FGD3, FGF14, FMN2, FN1, FNBP4, FOXA2, FOXC1, FOXG1, FRMPD2, FUBP1, FUT1, FXYD2, G3BP1, GABRB3, GAD2, GADD45G, GALNT3, GCA, GCH1, GDF9, GDI1, GFI1, GFRA3, GJB1, GLS2, GMFB, GMPS, GNAO1, GNAS, GNPAT, GOLGA7B, GOLT1A, GPC3, GPR6, GRIK3, GRIN2C, GRM8, GRP, GTF3C4, GULP1, HCRT, HDAC5, HDLBP, HES1, HMG20B, HMGA1, HMMR, HOOK1, HS3ST1, HSD17B12, HSPA14, HSPA5, HSPD1, HSPE1, IARS1, ICA1, ICAM2, ID2, IFRD1, IFT70A, IGFBP2, IGFBP5, IL10RB, IL17C, ILDR1, ILF3, IMP4, INCENP, INF2, INO80E, INPP4B, INPPL1, INSM1, IPMK, IPO7, ISL1, ISLR2, ITGB1, ITPR3, JAG2, JAM3, JMJD6, JUNB, KBTBD3, KCNA1, KCNC1, KCNH2, KCNH8, KCNK10, KCNK12, KCNK16, KCNK3, KCNK5, KCNK9, KCTD9, KHK, KIF19, KIF20A, KIFC1, KIN, KISS1R, KLC1, KLF16, KLK12, KRT18, KRT8, KSR2, LAMP3, LAPTM4A, LDHA, LEF1, LFNG, LGALS8, LIFR, LIMCH1, LMAN2, LMLN, LNPEP, LONP1, LRATD1, LRBA, LRFN3, LRIF1, LRIG1, LRP11, LRSAM1, LSR, LYPD1, LZTFL1, MAF, MAF1, MAN1B1, MANEAL, MAP1LC3A, MAP3K12, MAP6, MAP7, MAPK13, MAPK4, MAPK8IP1, MAPRE2, MAPT, MARVELD2, MAT2B, MBD1, MCM4, MCM5, MCM6, MEST, MFSD2A, MIEN1, MIS12, MLPH, MMAA, MOV10L1, MRAP2, MRPL17, MRPL18, MRPL34, MRPL36, MRPL49, MRPL50, MRPS12, MRPS28, MTHFD1, MTHFD1L, MTMR7, MUC1, MUC20, MUS81, MUTYH, MYL5, MYO1D, MYO3A, MYO5B, MYT1, NACA, NALF1, NAPB, NARF, NCALD, NDOR1, NDUFS1, NDUFS6, NEBL, NELL1, NFE2L1, NFKBIL1, NHERF2, NHS, NKAIN2, NKX2-1, NME1, NNT, NOL4, NPM2, NPNT, NPTX1, NR0B1, NRTN, NRXN1, NRXN3, NTHL1, NUCB2, NUCLEOLIN, NUP50, NUTF2, NVL, OCIAD2, ODAD3, OPTN, OSBPL2, P4HA2, P4HB, P4HTM, PAH, PAICS, PARP6, PASK, PCBP1, PCDH17, PCP4, PCSK1, PCSK2, PEX39, PFKFB2, PFN1, PGAP1, PGAP4, PGBD2, PGBD5, PGS1, PHACTR3, PHTF1, PHYHIPL, PIAS3, PID1, PIERCE1, PIGQ, PIGW, PIK3R1, PIPOX, PKIB, PLA2G6, PLD5, PLEKHA2, PLEKHB1, PLEKHG5, PLEKHJ1, PLK4, PLLP, PLOD2, PLOD3, PLP2, PLS1, PLXNB1, PNN, PNPLA2, PODXL2, POGLUT2, POLH, POLR3B, POLR3GL, PON1, PON3, POP7, PPARGC1A, PPCS, PPHLN1, PPP1R14B, PPP1R15B, PPP1R16A, PPP1R37, PPP1R7, PRADC1, PRKAB1, PRKDC, PRMT8, PROM1, PRPF19, PRPF38B, PRR15L, PRRG2, PRSS22, PRTFDC1, PRUNE2, PSAT1, PSME3, PTBP1, PTH2R, PTPRH, PTPRN, PTPRN2, QPCT, QSOX2, RAB11FIP1, RAB19, RAB34, RAB3B, RAB40B, RAC1, RAD1, RAD50, RAF1, RALYL, RANBP1, RANBP2, RANBP3, RASAL1, RASD1, RASSF7, RBKS, RBPJ, RCAN1, RCC1, RDH10, RET, RFX2, RGL3, RGS17, RGS4, RGS7, RHOBTB3, RIC3, RIMKLA, RLBP1, RNF4, RNF41, RNMT, ROBO1, RORA, RPH3AL, RPL18, RPL23, RPL23A, RPL28, RPL3, RPL32, RPL35A, RPL37, RPL7, RPLP1, RPLP2, RPS11, RPS12, RPS13, RPS14, RPS19, RPS24, RPS25, RPS27A, RPS27L, RRM2, RSPH1, RSPH3, RTBDN, RTN1, RTN2, RUFY2, RUFY3, RUNDC3A, RUNX1T1, S100A13, SAMD10, SARS2, SCAMP4, SCGB3A1, SCIN, SCN9A, SCNN1A, SEC11C, SEC14L1, SEH1L, SELENBP1, SERGEF, SERPINA1, SERPINI1, SESN2, SESTD1, SETBP1, SEZ6L, SEZ6L2, SF3A1, SF3A2, SF3B3, SH2D3A, SHISA2, SIGIRR, SIRT2, SKAP1, SKAP2, SLBP, SLC16A1, SLC16A3, SLC25A10, SLC25A19, SLC25A25, SLC26A9, SLC33A1, SLC35D3, SLC35G2, SLC36A4, SLC39A14, SLC3A2, SLC5A5, SLC6A17, SLC6A9, SLC7A4, SLC7A6, SLC8A3, SLC9A8, SMARCAD1, SMOC1, SMOC2, SMPD3, SNAP25, SNCAIP, SNRPA, SNRPA1, SNRPE, SNX16, SNX5, SOD1, SOS1, SOX1, SOX11, SOX13, SP1, SPAG1, SPHK2, SPINT2, SPMIP6, SPOPL, SPPL2B, SPPL3, SPTB, SPTSSA, SRPK3, SRRM4, SS18, ST13, ST14, ST18, ST8SIA3, ST8SIA5, STARD10, STC2, STK32A, STK32C, STK36, STMN1, STX12, STXBP5, STXBP6, SULT2B1, SUOX, SUPV3L1, SUZ12, SYDE2, SYN1, SYNGR2, SYP, SYT1, SYT13, SYT14, SYT17, SYT7, TACC3, TAF12, TAF15, TAPBP, TARBP2, TBC1D17, TBC1D8, TCEA1, TCEAL2, TCERG1L, TCP1, TEC, TESK1, TFCP2L1, TFEB, TFF3, THAP4, THRAP3, TIAL1, TIMM9, TLCD3B, TMC4, TMEM125, TMEM150C, TMEM154, TMEM169, TMEM176A, TMEM178A, TMEM181, TMEM184A, TMEM198, TMEM205, TMEM255B, TMEM31, TMEM61, TMEM80, TNFAIP1, TNFRSF11A, TNNT1, TNPO3, TOMM20, TOX, TOX3, TPPP3, TPRN, TRAPPC4, TRAPPC6B, TRIM3, TRIM8, TRIM9, TRIP13, TRNT1, TSGA10, TSPAN1, TSPEAR, TTC39A, TUSC3, UBALD2, UBB, UBE2I, UBE2S, UBQLN4, UCHL1, UHMK1, UNC79, UNG, USP20, VCF1, VGF, VLDLR, VPS16, VPS4B, VWA5B2, VWC2L, WBP1L, WDR19, WDR45B, WEE1, WFDC2, WSB2, WSCD1, WWC1, XPO5, XRN2, ZBTB37, ZCCHC7, ZDHHC13, ZDHHC14, ZDHHC16, ZDHHC2, ZFP36L2, ZGPAT, ZMIZ2, ZMYND12, ZNF165, ZNF236, ZNF24, ZNF322, ZNF347, ZNF516, ZNF706, ZNHIT1, ZNHIT2, ZP1, ZSWIM8
